Paper: PMC13224750
Source: Rummagene, which extracts columns of genes from supplementary tables. Genes are given as human symbols even where the study used another organism, and not in the table's order.

Column: v1.xml-Table_1-Unnamed_3
Genes (7): CDK6, DDIT4, GRAMD4, NR1H3, PALM2AKAP2, TTLL10, ZBTB7B

Column: v1.xml-Table_2-Unnamed_3
Genes (7): ELF3, IRF5, KCNH3, KCNJ18, PLEKHA6, USP25, USP38
